Paper: PMC3466192
Gene lists read by software from the paper's tables and supplementary files (Rummagene). Names were converted to human gene symbols, whatever the organism studied; row order is not kept.

Column: epi-7-1079.nxml--Gene
Caption: sequencing of placental cDNAs from heterozygous individuals led to observe a consistent monoallelic expression. **Table 1**  Table 1. Summary of newly identified imprinted genesZFATZFAT-AS1LIN28BZNF597GLIS3ZC3H12CNTMMAGI2
Genes (7): GLIS3, LIN28B, MAGI2, NTM, ZC3H12C, ZFAT, ZNF597
